Gene lists read by software from the paper's tables and supplementary files (Rummagene). Names were converted to human gene symbols, whatever the organism studied; row order is not kept.

Genes (49): PGR, KMT2C, NOTCH4, STK11, NTRK3, RB1, PIK3CG, ARID1A, ALK, AMER1, BCOR, ERBB2, SMARCA4, PTPRD, NOTCH3, CDKN2A, EPHA5, KEAP1, CREBBP, ZFHX3, PTPRT, PIK3CA, FAT1, KMT2D, SETD2, NFE2L2, MDC1, TERT, ATM, PDGFRA, GRIN2A, ARID2, PAK5, EGFR, HGF, ERBB4, APC, ATRX, TBX3, PIK3C2G, KRAS, RBM10, PBRM1, TP53, EPHA3, POLE, MET, NF1, MGA
Column: 12967_2024_5400_MOESM2_ESM.docx-2-Variable

Genes (43): AKAP6, CD59, CNKSR1, CDK4, DHRS11, FXYD7, KRT6A, ING1, AEBP1, ANKIB1, CA9, LRRC69, CBX1, GPATCH2, PDPN, PPP1R12B, CMA1, ITGA8, AGR2, CCR7, CAV1, STX11, DLEC1, VAC14, KLF2, S1PR1, CD27, IL1B, NAPSA, CITED2, GLYCTK, SLC29A4, CXCR4, ARRB2, CD36, CHI3L2, TPSAB1, CARNS1, ASCL1, IKBKB, ARHGEF9, ITGA3, SAXO4
Column: 12967_2024_5400_MOESM2_ESM.docx-6-Key_marker_genes

Paper: PMC11184775
